Paper: PMC5264466
Gene lists read by software from the paper's tables and supplementary files (Rummagene). Names were converted to human gene symbols, whatever the organism studied; row order is not kept.

Column: 13059_2016_1142_MOESM2_ESM.xlsx-Table_S10a-LVeQTL_Transcript_GeneSymbol
Caption: contains SNPs associated in GWAS with almost two dozen traits or diseases (Additional file **2**)  GWAS-associated cis-eQTLs and trans-eQTLs, that overlap with the NHGRI GWAS catalog (downloaded on 5 June 2016, filtered by association P < 5E-8). Table S10a. Overlaps with lead eQTLs or with > 80% R2 of lead eQTL. Table S10b. Overlaps with all significant eQTLs. (XLSX 1541 kb)
Genes (798): ABCA13 ABCB5 ABCC3 ABCG2 ABHD12 ABITRAM ABLIM3 ABO ABRAXAS1 ACAT1 ACP1 ACTR1A ACVR2A ADCY9 ADD3 ADGRG6 ADH6 AFDN AFF1 AFG2B AGAP3 AGPAT1 AHI1 AIM2 AK1 AKAP10 AKAP19 AKT1 ALAS2 ALDH3A1 ANGPTL3 ANKRD55 ANP32E AP5B1 APOL2 APOO APP AQP10 ARG1 ARHGAP18 ARHGAP27 ARHGEF12 ARID1A ARL14EP ARL4A ARL6IP1 ARMC3 ARPC2 ARSA ARSJ ASAP2 ASCC2 ASH2L ATF1 ATF7IP ATG16L1 ATP2A1 ATP2B1 ATP2B4 ATP4A ATP5F1B ATP6V1B2 ATPAF2 ATXN2L B3GNT2 BABAM1 BAG4 BAG6 BARD1 BATF3 BAZ1B BBS4 BCL11A BEST1 BICRA BLK BLOC1S6 BLTP1 BMP6 BNC2 BORCS7 BPGM BPIFA3 BTBD6 BTNL2 BUD31 C1orf198 C2 C4BPA CA1 CABP5 CACNA1E CALCRL CALD1 CALR CAMK2G CARF CASP5 CASP7 CASP8 CAVIN2 CBL CCDC117 CCDC88B CCDC91 CCDC93 CCHCR1 CCR1 CCR4 CCR6 CCT3 CD226 CD247 CD2AP CD5 CD68 CDC123 CDC14B CDH1 CDK12 CDK2AP1 CDK5RAP2 CEACAM8 CELF1 CEP43 CFAP161 CHD9 CHI3L1 CHMP1A CHMP4B CISD1 CLCN3 CLEC10A CLIC4 CLOCK CLTCL1 CLU CMAS CMTM5 CNN2 CNOT9 CNRIP1 CNST COG6 COL10A1 COL2A1 COL5A1 COMT CPEB4 CPT2 CRAT CREG1 CRIP1 CRISP3 CSGALNACT2 CSK CSMD3 CSNK2A2 CSNK2B CST3 CSTA CTDSPL CTNND1 CTSW CTTN CUBN CUL2 CXCL5 CYB5A CYB5B CYLD CYP1B1 CYP27A1 CYTL1 DAAM1 DCAF16 DDHD2 DDRGK1 DDX27 DENND1B DEPDC1B DIP2B DMAC2 DNAJB2 DNMT3A DOK6 DPEP3 DPH5 DSC2 DUSP1 E2F1 ECHDC1 EDEM2 EEF1AKMT3 EGF EHD3 EIF3B EIF5 ELL2 ELMO1 ELP6 EMC3 ENKUR ENPP7 EOMES ERAP1 ERAP2 ERGIC2 ETFDH ETV5 EXT2 EXTL3 F13A1 F5 FADS2 FAM135A FAM167A FAM234A FANCI FARSA FAS FASN FAXDC2 FBXL13 FBXO7 FBXO9 FBXW8 FCHO2 FCRL3 FCRL5 FERMT3 FGFR1OP2 FLACC1 FLNA FLVCR1 FN3K FNBP1L FNDC3B FOXO4 GAB2 GABBR1 GABRB3 GATAD2A GBE1 GBP4 GBP5 GCLC GDAP1 GFUS GGCX GID4 GID8 GINS1 GIT1 GLUL GNA12 GNAZ GNG11 GNG8 GOLPH3L GP1BA GP6 GPANK1 GPATCH1 GPBAR1 GPNMB GPR183 GPR19 GPR55 GRAP2 GRINA GSDMB GSTCD GSTO1 GTF2H1 GTF3C2 GUCY1A1 GUCY1B1 GYS1 H1-0 H1-2 H2BC14 H2BC5 HACD1 HAGH HBM HDGF HDLBP HEATR3 HEMGN HHEX HIF1AN HK1 HKDC1 HLA-DOA HLA-DPA1 HLA-DPB1 HLA-DQB2 HLA-DRA HORMAD1 HPGDS HPS5 HSD17B13 HSPA1L HTR1F HTR4 ICA1L ICAM1 ICAM4 IDO1 IFI16 IFI44L IGF2BP2 IGFBP3 IKZF1 IKZF2 IKZF3 IL18 IL18R1 IL23A IL6ST ILK IMP3 INPP5D IPMK IQCN IREB2 ITGA2B ITGAD ITGAL ITGB1 ITGB3 ITGB5 ITLN1 ITLN2 ITPA ITPR3 ITSN1 IVNS1ABP JAK2 JAM3 JAZF1 KANSL1 KAT2B KCNJ13 KCNK17 KDELR2 KIF11 KIF1B KIF2A KIZ KLF5 KLHL18 KPNB1 KRT1 L3MBTL3 LACTB LAT LDLR LGALS3 LGALSL LILRA4 LILRA6 LILRB2 LIM2 LIMK1 LMNA LMOD1 LNPEP LONRF3 LPAR1 LSM1 LTBP1 LTBP3 MACIR MAF1 MAFB MAML3 MANBA MAP1B MAP2K3 MAP3K11 MAP3K7CL MAP4 MAPK3 MARCHF8 MARF1 MARS2 MBOAT2 MCOLN1 MCOLN2 MCUR1 MED23 MED24 MED26 MEIS1 MERTK MFAP1 MFAP3L MFSD1 MGAM MGLL MICAL2 MICB MKNK2 MKRN1 MLLT10 MMD MMP8 MMRN1 MMUT MON1A MOV10 MPDU1 MPHOSPH9 MPIG6B MPL MPO MRAS MS4A2 MS4A4A MS4A6A MTCH2 MTHFR MTURN MUSK MX1 MYADM MYBPH MYL4 MYL9 MYO1D NAA50 NADSYN1 NAP1L1 NAP1L5 NCOA1 NCOA4 NDUFB8 NEDD4L NEGR1 NEK3 NEK4 NEXN NFAT5 NFATC2 NFE2 NFIA NFIB NIPSNAP2 NKG7 NKX3-1 NLRP3 NLRP6 NOD2 NOL10 NOP9 NPAT NPPB NR1H3 NRG1 NRGN NSD3 NTAN1 NUCLEOLIN NUDT14 OAS2 OAZ1 ODAD4 ODC1 OLFM4 OPA1 OPTN OR10S1 OR1B1 OR51A7 ORC4 ORMDL3 OSBP2 P4HA2 PABPC4 PALB2 PAN2 PARVB PAXX PCDHB9 PCTP PDCD10 PDE3A PDGFC PDIA5 PDLIM1 PDPN PDZK1IP1 PEX5 PEX6 PFDN5 PGAP3 PGM2L1 PGRMC1 PHYH PIGV PIK3C2A PILRA PIM1 PIP4K2A PIP5K1B PITHD1 PITPNM2 PJA1 PKHD1L1 PKN2 PLBD1 PLCG2 PLCL1 PLCL2 PLEC PLEK2 PLOD1 PLOD2 PLXND1 POC1B PPBP PPDPF PPIF PPIL4 PPP1R11 PPP2R5B PPP5C PRDX5 PRIM1 PRKAA1 PRKAG3 PRKAR2B PRKCA PRKCB PRKD2 PRKG1 PRNP PROS1 PRTFDC1 PRUNE1 PSMC3 PSMD13 PSMD3 PSRC1 PTGIR PTGS1 PTK2B PTMS PTPA PTPN9 PTPRJ RAB11A RAB27B RAB29 RAB2B RAB36 RAD23A RAD51C RASGRP3 RBM6 RBPJ RBPMS2 RC3H2 RCAN3 RCL1 REL REV3L RFT1 RFWD3 RFX7 RGS18 RHOA RHOBTB1 RIC8A RICTOR RILP RIOK3 RLIG1 RMI1 RNASET2 RNF10 RNF114 RNF145 ROGDI RPIA RPN1 RPS6KA2 RSRC1 RSU1 RTKN2 RUFY1 RUVBL2 RXRB S100A12 SACK1D SAMM50 SCAP SCN3A SDC4 SEC31B SEC61A2 SELENBP1 SELENOH SELP SERPINF1 SESN3 SETD2 SF3B1 SFMBT1 SFRP2 SGIP1 SH2B3 SH3BGRL SH3BGRL2 SHARPIN SHISA4 SIAH2 SIRT3 SLBP SLC13A4 SLC14A1 SLC17A6 SLC19A2 SLC1A5 SLC22A12 SLC24A3 SLC25A1 SLC25A39 SLC35D2 SLC38A5 SLC40A1 SLC4A10 SLC4A7 SLC60A2 SLC6A12 SLC6A4 SLC7A5 SLC7A8 SLC9A8 SLC9B2 SLC9C2 SMARCAD1 SMG8 SMG9 SMIM29 SMOX SNCA SNRPC SNX20 SNX8 SOCS6 SOX3 SP110 SPAG7 SPATS2L SPECC1 SPNS1 SPRING1 SQOR SREBF2 SRR SRRT SSH2 SSX2IP STAB1 STARD3 STAT2 STN1 STOM STOML2 STRADA STRBP STX1B STX4 STXBP1 SUGP1 SUOX SUPV3L1 SV2A SYTL4 TAGAP TAL1 TANGO2 TANK TAOK2 TAS2R41 TBC1D22B TBCA TBCEL TCP11L2 TEAD2 TENT5C TEX14 TEX9 TFDP2 TFPI TFRC TGM3 THBS1 THBS3 THOC7 TIMMDC1 TJP2 TLX2 TMBIM1 TMEM170A TMEM229B TMEM245 TMEM258 TMEM40 TMEM69 TMEM86B TMEM87B TMEM98 TMEM9B TMTC1 TMX4 TNFAIP3 TNFAIP8 TNFRSF10A TNFRSF21 TNFSF15 TNIP1 TNNC2 TNS3 TOB2 TOM1 TOM1L2 TOMM7 TOP3B TOX TP53INP1 TPCN2 TPM1 TPX2 TRAF3IP2 TRDMT1 TREML1 TREML2 TRIM26 TRIM33 TRIM8 TRMO TRPS1 TSC22D1 TSEN15 TSEN34 TSFM TSPAN33 TSPAN9 TTLL4 TUBB TUFM TXK TYK2 UBASH3A UBASH3B UBE2L3 UBLCP1 UBQLN2 ULK4 USP12 USP4 VAMP8 VCL VEPH1 VIM VRK1 VSIG2 VWCE WDR36 WWC3 XIRP2 XK YIPF6 ZCCHC13 ZCCHC17 ZER1 ZFAND3 ZFAND4 ZFAT ZFP90 ZKSCAN5 ZNF180 ZNF483 ZNF600 ZNF638 ZNF652 ZNF655 ZNF664 ZNF746 ZNF77 ZPBP2 ZPR1 ZSCAN31 ZYX

Column: 13059_2016_1142_MOESM2_ESM.xlsx-Table_S10b-Transcript_GeneSymbol
Genes (2201): AAGAB ABCA12 ABCA13 ABCB5 ABCC1 ABCC3 ABCC4 ABCC5 ABCD3 ABCG2 ABHD12 ABHD5 ABITRAM ABLIM3 ABO ABRAXAS1 ACAP1 ACAT1 ACKR1 ACO1 ACOX1 ACP1 ACP2 ACSM1 ACSS2 ACTMAP ACTR1A ACTR2 ACTR5 ACTR8 ACVR2A ADAM15 ADAM19 ADAM20 ADAMTS6 ADARB2 ADCY9 ADD3 ADGRD2 ADGRG6 ADH6 ADK ADM ADO ADPRH AFAP1 AFDN AFF1 AFF3 AFG2A AFG2B AGAP3 AGBL2 AGO4 AGPAT1 AHI1 AHR AIF1 AIM2 AK1 AK5 AK9 AKAP10 AKAP11 AKAP19 AKR1C3 AKR1E2 AKT1 ALAS2 ALDH2 ALDH3A1 ALDH8A1 ALDH9A1 ALMS1 ALOX5 AMDHD1 AMT ANAPC16 ANGPT2 ANGPTL3 ANK1 ANK3 ANKDD1A ANKMY1 ANKRD55 ANKS1A ANP32E ANPEP ANXA11 ANXA2 ANXA2R ANXA3 ANXA5 ANXA6 AP1G1 AP1M2 AP2B1 AP2M1 AP3M1 AP3M2 AP5B1 APBA2 APH1B APIP APMAP APOBEC3H APOL2 APOO APP AQP10 ARAP1 ARFGAP2 ARG1 ARHGAP1 ARHGAP18 ARHGAP27 ARHGAP45 ARHGAP9 ARHGEF12 ARID1A ARID3B ARL13B ARL14EP ARL15 ARL3 ARL4A ARL6IP1 ARL6IP4 ARLN ARMC3 ARNT ARPC1B ARPC2 ARSA ARSJ ASAP2 ASB1 ASCC2 ASGR2 ASH2L ASL ASPH ASPN ASXL1 ATAD5 ATF1 ATF6 ATF7IP ATG16L1 ATG7 ATIC ATP13A1 ATP13A2 ATP1B1 ATP1B2 ATP23 ATP2A1 ATP2B1 ATP2B4 ATP2C2 ATP4A ATP5F1B ATP5F1C ATP5F1D ATP5MC2 ATP5MK ATP6V0D1 ATP6V1B2 ATP8B4 ATPAF2 ATXN2L ATXN3 AUH AURKB AXIN1 B3GALT6 B3GNT2 BABAM1 BACE2 BACH2 BAG2 BAG3 BAG4 BAG5 BAG6 BARD1 BATF3 BAZ1A BAZ1B BAZ2A BAZ2B BBS4 BBS9 BCKDK BCL11A BCO2 BDH2 BEGAIN BEST1 BICD2 BICRA BIN1 BLK BLMH BLOC1S2 BLOC1S6 BLTP1 BLTP3A BMAL1 BMP6 BMPR2 BNC2 BNIP1 BNIP3L BOLL BORCS7 BPGM BPI BPIFA3 BRD3 BRD8 BRWD1 BST1 BTBD6 BTF3 BTN2A2 BTN3A2 BTNL2 BUD13 BUD23 BUD31 BZW1 C1GALT1C1 C1QBP C1QTNF7 C1orf174 C1orf198 C2 C4BPA C5 C9orf72 CA1 CA2 CABIN1 CABP5 CACNA1D CACNA1E CACNB4 CADM1 CALB1 CALCA CALCOCO2 CALCRL CALD1 CALR CAMK2G CAMK4 CAMKK2 CAMP CAMTA1 CAMTA2 CAPN1 CAPN5 CARD11 CARF CARMIL1 CASP10 CASP3 CASP5 CASP7 CASP8 CAV2 CAVIN2 CBL CBS CBX3 CBX5 CCDC117 CCDC12 CCDC126 CCDC134 CCDC141 CCDC169 CCDC170 CCDC186 CCDC25 CCDC47 CCDC77 CCDC82 CCDC88B CCDC90B CCDC91 CCDC93 CCHCR1 CCNB1 CCND3 CCNE1 CCNL1 CCNT2 CCNY CCR1 CCR2 CCR4 CCR6 CCR7 CCS CCT2 CCT3 CCT6A CCT6B CCT8 CD101 CD160 CD226 CD244 CD247 CD28 CD2AP CD300LD CD36 CD38 CD40 CD44 CD5 CD55 CD6 CD63 CD68 CD69 CD79B CD8A CDC123 CDC14B CDC42BPA CDC50A CDCA7L CDH1 CDK10 CDK12 CDK2AP1 CDK5RAP2 CDKAL1 CDKN2B CDV3 CEACAM21 CEACAM8 CEBPZ CELF1 CELF4 CENPK CENPP CEP104 CEP128 CEP170 CEP250 CEP43 CEP57L1 CEP70 CEP89 CERS5 CFAP161 CFAP36 CFAP44 CFL1 CHD9 CHI3L1 CHKA CHMP1A CHMP2B CHMP4B CHP1 CHRNA2 CHRNA3 CHRNA5 CHRNB1 CISD1 CISD2 CKB CLCN3 CLCN7 CLDN14 CLEC10A CLEC12A CLEC12B CLEC2B CLEC2D CLHC1 CLIC4 CLN6 CLOCK CLSTN3 CLTCL1 CLU CMAS CMSS1 CMTM5 CNN2 CNOT1 CNOT9 CNPPD1 CNPY3 CNPY4 CNR2 CNRIP1 CNST CNTRL COG6 COL10A1 COL23A1 COL2A1 COL5A1 COL7A1 COLGALT2 COMT COPS2 COQ10A COQ10B COX7A2L CPD CPEB4 CPED1 CPSF2 CPT2 CRAT CRCP CREG1 CREM CRIM1 CRIP1 CRIPT CRISP3 CRISPLD2 CRLF3 CRY2 CSGALNACT1 CSGALNACT2 CSK CSMD3 CSNK1G3 CSNK2A2 CSNK2B CST3 CST7 CSTA CTC1 CTDSP2 CTDSPL CTLA4 CTNNAL1 CTNNB1 CTNND1 CTPS1 CTSB CTSC CTSG CTSH CTSK CTSS CTSW CTSZ CTTN CUBN CUL2 CWC25 CWF19L1 CX3CR1 CXCL5 CXCR6 CYB5A CYB5B CYBC1 CYLD CYP1B1 CYP20A1 CYP27A1 CYP2U1 CYP4V2 CYTL1 DAAM1 DAGLB DAP DARS1 DAXX DCAF16 DCAF6 DCAKD DCPS DCTN1 DCTN5 DCXR DDAH1 DDAH2 DDB2 DDHD2 DDRGK1 DDX18 DDX23 DDX27 DDX55 DDX59 DDX6 DECR1 DEF6 DENND1A DENND1B DENND6A DEPDC1B DEPDC5 DFFB DGAT2 DGKD DHODH DHRS1 DHRS3 DHRS9 DIP2A DIP2B DLD DLEU7 DLG5 DMAC2 DMTN DMXL2 DNAAF11 DNAH6 DNAJA4 DNAJB2 DNAJC13 DNAJC18 DNAJC21 DNAJC9 DNASE1L3 DNASE2 DNMT3A DOCK10 DOK3 DOK6 DPEP3 DPH5 DR1 DSC2 DSE DTWD1 DUOX1 DUS2 DUSP1 DXO DYM DYNC2LI1 DYRK3 E2F1 E2F4 EBPL ECD ECE1 ECHDC1 ECM2 ECPAS EDEM2 EDEM3 EDN3 EEF1AKMT2 EEF1AKMT3 EFCAB5 EGF EHD3 EIF2AK2 EIF2AK3 EIF2AK4 EIF2B2 EIF3B EIF3E EIF4EBP2 EIF4G3 EIF5 ELL ELL2 ELMO1 ELOVL2 ELOVL4 ELP2 ELP6 EMC3 EMSY ENKUR ENO1 ENPP7 ENTPD6 ENTR1 EOMES EP300 EPHA1 EPHB4 EPHX2 EPS15 EPS15L1 ERAP1 ERAP2 ERCC3 ERGIC2 ERI1 ERLIN1 ESRRA ETFB ETFDH ETS1 ETS2 ETV5 EVI5 EXOC6 EXOSC10 EXOSC6 EXT2 EXTL3 EYS F13A1 F2R F2RL1 F2RL2 F5 FAAH2 FAAP24 FADS2 FAH FAM114A1 FAM114A2 FAM117B FAM135A FAM13A FAM167A FAM216A FAM234A FAM3B FANCI FARP2 FARSA FAS FASN FAXDC2 FBLN5 FBN2 FBXL13 FBXL20 FBXL4 FBXO42 FBXO7 FBXO9 FBXW2 FBXW7 FBXW8 FCAR FCER1G FCGR2B FCGR3B FCHO2 FCRL1 FCRL3 FCRL5 FERMT3 FGD3 FGD6 FGFR1OP2 FHL3 FIGNL1 FKBP8 FLACC1 FLI1 FLNA FLNB FLVCR1 FMO1 FMR1 FN3K FNBP1L FNDC3B FOLR3 FOSL2 FOXO4 FPR2 FPR3 FRS3 FTH1 FUCA1 FURIN FXN FYCO1 G6PC3 GAB2 GABARAPL2 GABBR1 GABPB2 GABRB3 GAL GALC GALNT1 GALNT7 GAS7 GATA3 GATAD1 GATAD2A GBE1 GBP4 GBP5 GCAT GCLC GDAP1 GDF15 GDPD3 GET1 GFI1 GFUS GGCX GGTA1 GHRL GID4 GID8 GIGYF2 GIN1 GINS1 GIT1 GK5 GKAP1 GLI1 GLO1 GLS GLS2 GLUL GLYATL2 GLYCTK GNA12 GNA13 GNAZ GNB4 GNG11 GNG8 GNGT2 GNL1 GNLY GOLGA7 GOLGB1 GOLPH3L GORAB GOSR1 GP1BA GP6 GPAM GPANK1 GPATCH1 GPBAR1 GPD2 GPM6A GPNMB GPR141 GPR160 GPR183 GPR19 GPR55 GPR65 GPR68 GPR84 GPSM3 GPX2 GPX3 GPX4 GRAMD1B GRAP2 GRB10 GRHL1 GRHPR GRIK1 GRINA GRK5 GSDMB GSN GSTCD GSTM3 GSTO1 GSTP1 GTF2A1 GTF2B GTF2H1 GTF3A GTF3C2 GUCY1A1 GUCY1B1 GUSB GYS1 H1-0 H1-2 H2AC1 H2AC6 H2BC14 H2BC21 H2BC5 HABP4 HACD1 HACE1 HAGH HBM HBQ1 HBS1L HCK HCLS1 HDGF HDHD2 HDLBP HEATR3 HELLS HELQ HEMGN HEMK1 HEXIM1 HHEX HIBADH HIF1AN HIGD1B HK1 HKDC1 HLA-DMA HLA-DMB HLA-DOA HLA-DOB HLA-DPA1 HLA-DPB1 HLA-DQB2 HLA-DRA HLA-F HMG20A HMGCR HMGN4 HNRNPA1 HORMAD1 HOXA1 HOXA2 HOXB2 HP HP1BP3 HPGDS HPS1 HPS5 HRAS HSD17B13 HSD17B4 HSD17B8 HSPA1L HTR1F HTR4 HYCC1 IARS1 ICA1L ICAM1 ICAM3 ICAM4 ICE2 ICOSLG IDE IDO1 IER5 IFI16 IFI30 IFI44 IFI44L IFIH1 IFITM1 IFITM2 IFNAR1 IFNAR2 IFNGR1 IFNK IFT38 IFT46 IGF1R IGF2BP2 IGF2BP3 IGFBP3 IKZF1 IKZF2 IKZF3 IL11RA IL12RB1 IL18 IL18R1 IL18RAP IL1R1 IL1R2 IL23A IL23R IL2RA IL33R IL5 IL6R IL6ST IL7R ILK ILKAP IMMP2L IMP3 ING5 INKA2 INPP5B INPP5D IPMK IQCB1 IQCN IQGAP1 IREB2 IRF8 ISCA2 ISG20L2 ITGA2 ITGA2B ITGA9 ITGAD ITGAL ITGAM ITGB1 ITGB3 ITGB5 ITLN1 ITLN2 ITM2A ITPA ITPR3 ITSN1 IVD IVNS1ABP IWS1 JAK2 JAM3 JAML JAZF1 JMJD6 JMY JUP KALRN KANK1 KANSL1 KANSL2 KAT2B KAT6B KATNA1 KCNG2 KCNH2 KCNJ13 KCNK17 KCNN4 KCNQ1 KCTD10 KDELR2 KDM1A KDM3A KDM5A KIF11 KIF1B KIF2A KIF3A KIFAP3 KIZ KLC1 KLF12 KLF5 KLF8 KLHDC8B KLHL18 KLHL2 KLHL3 KLHL5 KLHL7 KLHL8 KLKB1 KLRG1 KPNA1 KPNB1 KREMEN1 KRT1 KRT72 L3MBTL3 LACTB LAMB1 LAPTM4B LAT LBH LCE1F LCMT2 LCN2 LDHA LDHC LDLR LEMD3 LETMD1 LGALS2 LGALS3 LGALSL LGR4 LILRA4 LILRA5 LILRA6 LILRB2 LIM2 LIMA1 LIMK1 LIN7C LITAF LMAN2 LMBR1L LMNA LMOD1 LNPEP LNPK LONRF3 LPAR1 LPAR2 LPCAT2 LPGAT1 LPL LRCH1 LRIG1 LRRC17 LRRC18 LRRC25 LRRC4 LRRC7 LRRCC1 LRRFIP1 LRRFIP2 LSM1 LSM2 LSS LST1 LTBP1 LTBP3 LTN1 LTO1 LUC7L LY6G5C LYNX1 LYPD2 LYPLAL1 LYRM7 LYZ MACIR MADD MAF1 MAFB MALSU1 MAML3 MAN1A1 MAN2A1 MANBA MANEA MANF MAP1B MAP2K3 MAP2K5 MAP3K11 MAP3K12 MAP3K2 MAP3K7CL MAP3K8 MAP4 MAP7D1 MAPK3 MAPK8 MAPK9 MAPKAPK3 MAPRE1 MARCHF8 MARF1 MARK3 MARK4 MARS2 MAU2 MAX MBD5 MBOAT2 MCEE MCHR1 MCM6 MCOLN1 MCOLN2 MCPH1 MCUR1 MDC1 MDGA1 MDM2 MDM4 MEAF6 MED1 MED12 MED19 MED21 MED23 MED24 MED26 MEF2D MEI1 MEIS1 MERTK METTL18 METTL4 MFAP1 MFAP3L MFF MFSD1 MGAM MGLL MGMT MICAL2 MICB MICU2 MIER3 MINK1 MKNK2 MKRN1 MLEC MLH1 MLH3 MLLT10 MLXIP MMAB MMD MMP1 MMP8 MMRN1 MMUT MOG MON1A MORN3 MOSPD3 MOV10 MPDU1 MPHOSPH9 MPIG6B MPL MPO MPP7 MPZL2 MRAS MRPL10 MRPL21 MRPS21 MS4A2 MS4A4A MS4A6A MSMO1 MSRA MTCH2 MTF2 MTHFD1 MTHFR MTMR9 MTRFR MTURN MUSK MVP MX1 MYADM MYBPC3 MYBPH MYL4 MYL6B MYL9 MYLK MYO15B MYO1D MYO6 MYO7B N4BP2L1 NAA16 NAA25 NAA50 NAAA NADSYN1 NAGK NAP1L1 NAP1L5 NARS2 NBEAL2 NBN NCKAP1L NCOA1 NCOA2 NCOA4 NCOA7 NCR3 NDE1 NDFIP1 NDRG3 NDUFAF1 NDUFAF7 NDUFB1 NDUFB8 NDUFS3 NDUFS5 NDUFV3 NEBL NECTIN2 NEDD4 NEDD4L NEGR1 NEK1 NEK3 NEK4 NEO1 NEXN NFAT5 NFATC2 NFATC3 NFE2 NFIA NFIB NFKB1 NGDN NINJ2 NIPSNAP1 NIPSNAP2 NIPSNAP3A NKG7 NKX3-1 NLRC4 NLRC5 NLRP1 NLRP3 NLRP6 NME3 NME4 NME8 NMT1 NOC3L NOD2 NOL10 NOL12 NOP9 NPAS2 NPAT NPC1 NPC2 NPPB NPRL3 NPTX2 NR1H3 NRBP1 NRCAM NRDC NRG1 NRGN NSD3 NSFL1C NSL1 NSMAF NSUN4 NT5C2 NT5C3A NT5DC3 NT5E NTAN1 NUBP2 NUCB2 NUCKS1 NUCLEOLIN NUDCD3 NUDT1 NUDT14 NUMB NUP107 NUP160 NUP210L NUP42 NUP43 NUP54 NUSAP1 NXPE3 OAS1 OAS2 OAS3 OASL OAZ1 OCEL1 ODAD4 ODC1 OGFOD2 OGN OIP5 OLFM4 OMD OPA1 OPTN OR10S1 OR1B1 OR2AE1 OR2B11 OR51A7 ORC4 ORM1 ORM2 ORMDL3 OS9 OSBP2 OSBPL2 OSER1 P2RX4 P2RY10 P4HA1 P4HA2 PABPC4 PACS1 PADI2 PADI4 PADI6 PAFAH1B2 PALB2 PAM PAN2 PANX1 PAPSS1 PAQR6 PARD3B PARK7 PARP15 PARVB PASK PAXX PBLD PBXIP1 PCDHB9 PCGF3 PCMT1 PCSK7 PCTP PDCD10 PDCD11 PDCD5 PDE3A PDE3B PDE4D PDGFC PDHB PDIA5 PDK1 PDLIM1 PDLIM5 PDPN PDPR PDS5B PDZK1IP1 PEAK3 PECR PEPD PEX5 PEX6 PFDN5 PGAP1 PGAP3 PGAP6 PGD PGM1 PGM2L1 PGRMC1 PHC3 PHF1 PHF11 PHF19 PHF20 PHF20L1 PHF21A PHF5A PHOSPHO1 PHTF1 PHTF2 PHYH PI15 PICALM PICK1 PIEZO1 PIGN PIGU PIGV PIK3C2A PIK3IP1 PIK3R2 PIK3R3 PILRA PILRB PIM1 PIP4K2A PIP4K2B PIP5K1B PISD PITHD1 PITPNM2 PJA1 PJA2 PKD2 PKDREJ PKHD1L1 PKM PKN2 PKNOX1 PLAGL2 PLAU PLAUR PLBD1 PLCB3 PLCG2 PLCL1 PLCL2 PLEC PLEK PLEK2 PLEKHA1 PLEKHA3 PLEKHF2 PLEKHH2 PLK1 PLN PLOD1 PLOD2 PLPP5 PLRG1 PLXND1 PMS1 PNKD PNRC1 POC1B POC5 POGLUT1 POGLUT3 POGZ POLR2A POLR2L POLR3K PON2 POR PPA2 PPARG PPBP PPDPF PPIF PPIL3 PPIL4 PPIP5K2 PPM1A PPM1E PPP1R11 PPP1R14A PPP2R3A PPP2R5B PPP5C PPP6R3 PPTC7 PPWD1 PRAM1 PRC1 PRDX2 PRDX5 PRDX6 PRIM1 PRKAA1 PRKAG3 PRKAR2B PRKCA PRKCB PRKD2 PRKDC PRKG1 PRMT2 PRMT6 PRNP PRORP PROS1 PRR13 PRR14L PRRC2A PRTFDC1 PRUNE1 PRXL2A PSD4 PSEN1 PSMA4 PSMB10 PSMB3 PSMB4 PSMC3 PSMD13 PSMD2 PSMD3 PSMD5 PSME4 PSMG1 PSMG2 PSRC1 PTGDR PTGER4 PTGIR PTGS1 PTK2B PTMS PTPA PTPN12 PTPN2 PTPN22 PTPN6 PTPN7 PTPN9 PTPRJ PUS10 PXK PYGB PYROXD2 PZP QNG1 QRICH1 QSER1 QSOX2 R3HDM1 RAB11A RAB14 RAB1B RAB23 RAB27B RAB29 RAB2B RAB36 RAB44 RAB7A RABAC1 RABGGTA RAC2 RAD23A RAD51C RAD51D RAF1 RAP1A RAPGEF2 RARS2 RASA2 RASGRP3 RASSF6 RBIS RBM17 RBM39 RBM6 RBMS1 RBP5 RBPJ RBPMS2 RC3H2 RCAN3 RCBTB1 RCL1 RDH13 REC8 REL RELCH RERE REST RETREG2 REV1 REV3L REX1BD RFT1 RFWD3 RFX7 RGS18 RGS3 RHBDD2 RHEBL1 RHOA RHOBTB1 RIC8A RICTOR RIGI RILP RIN3 RIOK3 RIPK2 RIPK3 RIPOR1 RIT1 RLIG1 RMDN2 RMI1 RNASEH2C RNASET2 RNF10 RNF114 RNF145 RNF166 RNF181 RNF182 RNGTT RNMT ROGDI RPAIN RPAP1 RPAP2 RPIA RPN1 RPP14 RPP30 RPS6KA1 RPS6KA2 RPS6KB1 RPTOR RRAS2 RREB1 RRM2B RRP12 RSL1D1 RSPH3 RSRC1 RSU1 RTF1 RTKN2 RUFY1 RUFY2 RUNDC3A RUNX2 RUNX3 RUVBL2 RXRB RYBP S100A12 S100B S100Z SACK1D SACM1L SAMD12 SAMD3 SAMM50 SBF2 SBNO1 SBNO2 SCAMP2 SCAP SCAPER SCARB2 SCGB1A1 SCMH1 SCN3A SCN8A SCN9A SDC4 SDF4 SDHAF4 SDHB SEC14L3 SEC31B SEC61A2 SELENBP1 SELENOH SELENOK SELL SELP SEMA3A SEMA4A SEMA6A SENP6 SEPTIN4 SERAC1 SERINC2 SERPINA1 SERPINF1 SERPING1 SESN1 SESN3 SETD2 SETD9 SF1 SF3B1 SF3B2 SFMBT1 SFN SFRP2 SFXN2 SGIP1 SH2B3 SH3BGRL SH3BGRL2 SH3BP1 SH3RF1 SH3YL1 SHARPIN SHC1 SHISA4 SHKBP1 SHTN1 SIAE SIAH2 SIDT2 SIK3 SIPA1 SIRPA SIRPB2 SIRPD SIRT1 SIRT3 SIRT5 SKAP1 SKAP2 SKIC2 SLA SLAIN1 SLAIN2 SLBP SLC11A1 SLC12A1 SLC12A4 SLC12A9 SLC13A4 SLC14A1 SLC15A2 SLC16A3 SLC17A3 SLC17A6 SLC19A2 SLC1A3 SLC1A4 SLC1A5 SLC22A1 SLC22A12 SLC23A3 SLC24A3 SLC24A4 SLC25A1 SLC25A37 SLC25A39 SLC25A44 SLC25A46 SLC26A5 SLC28A2 SLC29A3 SLC35D1 SLC35D2 SLC35E1 SLC35E3 SLC38A5 SLC38A6 SLC38A9 SLC39A13 SLC40A1 SLC41A1 SLC44A2 SLC44A4 SLC44A5 SLC45A4 SLC48A1 SLC4A1 SLC4A10 SLC4A7 SLC5A3 SLC5A6 SLC60A2 SLC67A1 SLC67A2 SLC68A1 SLC6A12 SLC6A4 SLC7A5 SLC7A8 SLC8A1 SLC9A8 SLC9B2 SLC9C2 SLCO4C1 SLFN5 SLK SLPI SMARCA4 SMARCAD1 SMG5 SMG8 SMG9 SMIM29 SMIM8 SMNDC1 SMOX SMURF1 SNCA SNRNP40 SNRNP48 SNRPC SNUPN SNX11 SNX14 SNX19 SNX20 SNX32 SNX8 SOCS2 SOCS6 SOX3 SP1 SP110 SPACA6 SPAG7 SPART SPAST SPATA20 SPATA24 SPATS2L SPECC1 SPEF2 SPEN SPICE1 SPINT2 SPNS1 SPOCK2 SPP1 SPPL3 SPRED2 SPRING1 SQOR SREBF1 SREBF2 SRGN SRP54 SRPK2 SRR SRRT SRSF12 SSBP4 SSH2 SSU72 SSX2IP ST18 ST6GAL1 ST6GALNAC1 ST6GALNAC4 STAB1 STAM2 STAP1 STARD10 STARD3 STAT2 STAT3 STAT4 STAT6 STAU1 STH STK33 STK39 STMN3 STN1 STOM STOML2 STRADA STRBP STX1A STX1B STX2 STX4 STXBP1 STXBP4 STYXL1 SUCLG2 SUCO SUFU SUGP1 SUMO4 SUN2 SUOX SUPV3L1 SV2A SYNE1 SYNE2 SYNGR1 SYT11 SYTL2 SYTL4 TAB2 TACC3 TAF11 TAGAP TAL1 TANGO2 TANK TAOK2 TAP2 TAPBP TAS2R13 TAS2R14 TAS2R19 TAS2R20 TAS2R3 TAS2R4 TAS2R41 TAS2R5 TAS2R50 TBC1D22B TBC1D32 TBC1D5 TBCA TBCEL TBKBP1 TBPL1 TCEA3 TCF19 TCF25 TCF7L1 TCN1 TCP11L2 TCTN2 TCTN3 TDRD9 TDRKH TEAD2 TEC TECPR1 TEK TENT2 TENT4B TENT5C TESC TEX12 TEX14 TEX9 TFDP2 TFG TFPI TFPT TFRC TG TGFB2 TGFBR1 TGFBR2 TGM1 TGM3 THADA THBS1 THBS3 THEM4 THOC7 THRAP3 TIAM1 TIMELESS TIMM10 TIMM17A TIMMDC1 TJP2 TK2 TKT TLE3 TLK1 TLR1 TLR10 TLR3 TLR4 TLR6 TLX2 TM9SF1 TM9SF4 TMBIM1 TMC4 TMEM106C TMEM134 TMEM135 TMEM170A TMEM176A TMEM184B TMEM204 TMEM229B TMEM245 TMEM254 TMEM258 TMEM40 TMEM69 TMEM71 TMEM80 TMEM81 TMEM86B TMEM87B TMEM91 TMEM98 TMEM9B TMOD2 TMPRSS3 TMT1A TMTC1 TMTC4 TMX4 TNF TNFAIP3 TNFAIP8 TNFRSF10A TNFRSF21 TNFSF10 TNFSF15 TNFSF8 TNIP1 TNNC2 TNNT3 TNPO3 TNRC6A TNS1 TNS3 TOB2 TOM1 TOM1L2 TOMM7 TOP3B TOPBP1 TOX TP53 TP53I3 TP53INP1 TPCN2 TPD52 TPI1 TPM1 TPST1 TPX2 TRAF1 TRAF3IP2 TRAF3IP3 TRAPPC14 TRDMT1 TREM1 TREML1 TREML2 TRIM10 TRIM17 TRIM26 TRIM27 TRIM32 TRIM33 TRIM35 TRIM38 TRIM4 TRIM63 TRIM8 TRIP11 TRIP6 TRMO TRMT112 TRMU TRPC1 TRPC6 TRPM7 TRPS1 TRPT1 TSBP1 TSC22D1 TSEN15 TSEN2 TSEN34 TSFM TSHZ2 TSPAN14 TSPAN15 TSPAN3 TSPAN31 TSPAN33 TSPAN9 TSPYL4 TTC33 TTC39B TTLL4 TUBB TUBD1 TUFM TXK TXNDC12 TXNDC15 TXNL4A TYK2 U2AF1 UACA UBA7 UBAP1 UBASH3A UBASH3B UBE2D1 UBE2D3 UBE2L3 UBLCP1 UBN1 UBQLN2 UBQLN4 UBR5 UEVLD UFSP1 UGGT2 ULK3 ULK4 UNC13D UQCR10 UQCRC1 USB1 USP1 USP12 USP34 USP38 USP4 USP45 USP51 USP8 UVRAG VAMP2 VAMP8 VAV3 VCL VEPH1 VIM VKORC1L1 VPS13C VPS26A VPS29 VPS33B VPS53 VRK1 VSIG2 VSTM1 VWCE VXN WARS1 WASL WBP2 WBP2NL WDCP WDFY4 WDR1 WDR36 WDR5B WDR6 WDR73 WLS WSB1 WWC3 WWP2 XBP1 XIRP2 XK XKR6 XPNPEP1 XPO4 XRCC3 XYLB YIF1A YIF1B YIPF6 YTHDC2 ZBTB41 ZBTB7B ZC3H7A ZCCHC13 ZCCHC17 ZDHHC18 ZDHHC4 ZER1 ZFAND2A ZFAND3 ZFAND4 ZFAT ZFP36L1 ZFP90 ZKSCAN1 ZKSCAN5 ZKSCAN8 ZMAT2 ZNF138 ZNF180 ZNF189 ZNF208 ZNF266 ZNF365 ZNF414 ZNF45 ZNF483 ZNF493 ZNF586 ZNF589 ZNF592 ZNF597 ZNF600 ZNF607 ZNF613 ZNF614 ZNF615 ZNF623 ZNF638 ZNF639 ZNF641 ZNF652 ZNF654 ZNF655 ZNF664 ZNF738 ZNF746 ZNF76 ZNF768 ZNF77 ZPBP2 ZPR1 ZSCAN2 ZSCAN26 ZSCAN31 ZSCAN9 ZUP1 ZYX ZZZ3
